Paper: PMC10689836
Source: Rummagene, which extracts columns of genes from supplementary tables. Genes are given as human symbols even where the study used another organism, and not in the table's order.

Column: 43856_2023_407_MOESM13_ESM.xlsx-Supp_Data_10-Unnamed_5
Caption: = 11, obesity-related traits (n = 11), or both (n = 7)13,28 (Supplementary Data **10**)  Supplementary Data 10
Genes (76): AK5, AKAP10, AKT3, AP3B1, APC, ART3, BCHE, BCL11A, CA10, CADM2, CBX8, CD248, CELF4, CUX1, DNM3, DPYD, EMP1, ERAP1, EXD3, EXOC4, FARP1, FOXP1, GABRA6, GPR26, GRIN2A, GRM5, HERC1, HTR1A, HTR1F, ILF3, IMMP2L, INKA2, KDM4A, LCORL, LINGO1, LRPPRC, MARCHF10, MED27, MKRN1, MLF2, MLLT10, MST1R, MYO1H, NECTIN2, NR4A2, NSUN3, PACS1, PCCA, PDE10A, PDIA6, PDSS2, PHACTR1, PITPNM2, PJA1, PPARD, PURG, REPS1, RGS12, RIT2, SCN2A, SIL1, SLC39A8, SMARCA2, SOX5, SP9, SUGP1, TESC, TLR4, VRK1, VWC2L, XKR6, YWHAB, ZBTB20, ZBTB46, ZKSCAN5, ZNF668
